Paper: PMC11249521
Source: Rummagene, which extracts columns of genes from supplementary tables. Genes are given as human symbols even where the study used another organism, and not in the table's order.

Column: 10654_2024_1117_MOESM1_ESM.docx-1-Nearest_gene
Genes (24): TLE1 HMGA2 KCNQ1 PRC1 ZFAND6 ANK1 ZMIZ1 KLHL42 ZBED3 HMG20A GCKR TCF7L2 DCD JAZF1 MC4R GRB14 ANKRD55 THADA SLC30A8 NOTCH2 ADCY5 BCAR1 PROX1 TP53INP1
